Paper: PMC9513179
Source: Rummagene, which extracts columns of genes from supplementary tables. Genes are given as human symbols even where the study used another organism, and not in the table's order.

Column: Table_3.XLSX-P_2_Gene_subset_sPLS-DA-Symbol
Caption: in the second component separating HMUg and LMUg cows' rumen microbial communities (Figure 2A; **Supplementary material 3**)  p. 1: Microbial subset (53 genera) generated by sparse Partial Least Squares Discriminant Analysis (sPLS-DA) separating HMUg and LMUg cows. p. 2: Gene subset (100 genes) generated by Partial Least Squares Discriminant Analysis (sPLS-DA) separating HMUg and LMUg cows  Click here for additional data file
Genes (78): RAC2 GGT7 RPS21 PCBP3 ZBTB42 TMEM176A DAPK1 C1QTNF2 GOLGA3 GPSM3 PLEK ATP1B2 MX1 CYB561 H2BC3 IRF4 GSTA4 GYPC ENOSF1 CARD11 TRAF1 EML3 SLAMF1 NOD2 USP18 QARS1 ALS2 GFPT1 CHST2 SPIDR STBD1 TTC32 WDR25 ADHFE1 HBQ1 STAR SPDYC POLD4 SLC19A3 GPBAR1 TCTN3 ALDOC LAT2 CXCR6 ACSS1 LMF1 SELPLG TSC22D3 LIMD2 PRKAR1B KHDC4 RRP9 CSRNP2 CALY TFPI2 PRXL2A WDR31 PTRH1 NLRP1 MDK SFXN2 LSM14B IFT52 WAS PTPRB MOB3B TMEM176B CD72 NECAP2 ARG1 MARCHF6 IRF8 BOLA3 CORO2B DOK2 BHLHE41 LNX1 LTC4S

Column: Table_2.XLSX-P_1_DE_Pathway_HMUg_NPLP-Symbol
Caption: of Intrinsic Prothrombin Activation Pathway and MSP-RON Signaling Pathway as significantly enriched (Table 4; **Supplementary material 2**)  p. 1: Gene set for enrichment analysis (p-values are below 0.01, and the corresponding q-values are below 0.6) between NP and LP diet in HMUg cows. Log2fold changes refer to HMUg. p. 2: Gene set for enrichment analysis (p-values are below 0.01, and the corresponding q-values are below 0.6) between NP and LP diet in LMUg cows. Log2fold changes refer to NP. p. 3: Significantly enriched pathways (adjusted p-values are below 0.05) between NP and LP diet in LMUg cows  Click here for additional data file
Genes (65): PRSS2 PDE7A KLK10 THNSL2 SLC2A12 NUDT13 KNG1 UQCRH PAPLN MYZAP NAT1 ZSCAN26 DEFB4A NDUFA2 ABCG1 CRCT1 SLC27A5 CACNG7 HMOX1 CHI3L2 NYAP2 CMKLR2 ACTG2 ABCA2 RPL22 FGF12 KRTCAP3 TMEM229B SLC46A2 ANKRD35 APOE PRKCB SERPINA1 RAB37 GNAZ CEACAM19 HEMK1 TMEM205 KLK12 CCL11 GSDMC BLNK CCDC28B MTHFS S100A9 TBCA SEMA7A SULT2B1 ZNF862 UNC93A GSDMA MEIS3 FLNC PAQR8 CNFN NDUFB1 KCNQ4 SCNN1A TNNT3 GK KLK13 IL7R AAMDC CFB THBS4

Column: Table_2.XLSX-P_2_DE_Pathway_LMUg_NPLP-Symbol
Genes (1202): SNX13 CRBN ATF2 ANO6 DOCK7 SUCO STK4 FCHSD2 TP63 AGL BIRC6 IQANK1 CXXC1 RAP1B GUF1 MCTP2 IRAK4 VWA8 BLTP3B CES3 KBTBD2 POLR3K EIF4E RANBP2 ITK SEC24D ZSWIM7 SRP54 DCUN1D4 MND1 VSIG10L RANBP6 IL13RA1 SMUG1 ETS1 EFNA4 ECH1 ZNF576 TFAM ERMARD KIFBP GNL2 TAF6 ITGB3 EIF3E MATR3 IFI44L UBP1 UQCRC1 HAX1 PSMC6 RC3H2 SYT17 PCYOX1 CEP350 GANAB LIPT1 GGPS1 GSTA4 TRIM41 WEE1 SNRK AAMDC ULK3 IL17RA MAD2L1 COMMD7 SNX15 RNF139 ZBTB43 CHCHD1 MDM2 RASIP1 SOX13 ZFAND1 EHBP1 ZNF205 ATP11B SPATS2L MAPK8IP1 DDX10 MTFR1 RSPO3 RIT1 HIPK3 CD53 SERTAD3 UBXN7 HEMK1 NDUFC2 MTMR2 AP5Z1 PAOX MYH11 SNRNP25 MCRS1 SEPTIN6 UBR7 PALM2AKAP2 NDUFA11 VAMP2 SMC2 ACTR6 MYNN SULT1A1 PRR13 ATG4A RTN2 MYLK PURB PIP4K2A TSPAN7 FGD6 CDK16 PKN3 ABCE1 CD69 TUBD1 MICOS10 SLAIN2 CLEC4A YWHAG PCED1A NIT1 RNF5 SPATA20 SPART MRS2 DTX3L ZBED8 STRN DNM1L ALMS1 HAT1 HMGCR DIPK1A CPD GMPR2 TMX4 DARS1 USP3 USP31 TBC1D32 BCKDK PLN CRACDL TPM3 APPBP2 UHRF2 ARL14EP HSPA5 CCER2 DLX4 PKN1 WDR75 CTSS UTRN CPSF2 MTMR10 TGDS SMURF2 SPRYD4 IDO1 HID1 DHX15 UBE4A TMED7 DDHD2 ADAMTSL2 CINP PEX16 MSL2 MXD1 ID1 THADA LCP1 COX18 LCLAT1 ENPP3 TRMT44 CAB39L CSDE1 BTBD7 SELENOI CDK3 ZNF189 ANKRD44 JAZF1 TMED9 ALDH1A1 DMAC2L CAPRIN1 RAD21 NEMP2 MLLT3 SUPT5H RBL2 MANEA HSD17B11 SHOC2 MGAT2 ECPAS DLAT NDUFAF8 CCDC117 TFB2M NAMPT CLTC OSBPL9 METTL14 AK3 ADD3 VCL LNPEP TASP1 MALT1 CDK9 LMNB1 WWP1 QTRT1 NDUFS8 ZNF557 SSU72 SEC23IP MPST NCOA3 TEK SEC23A ZMYM3 TNFAIP8 IFIT5 POLA1 ABCC10 NVL PIK3C2A TRMT5 FDX2 ZNF268 WDR45 STX4 RRM1 LRBA OGFR RTCB MYOF HNRNPA3 SMCO4 ESPN RCBTB1 KPNA4 MIS12 URI1 CD82 POLD3 STK3 PPP4C MYCBP2 MMADHC FN3KRP HSD17B8 SMNDC1 PHB1 ZFYVE27 HMGCS2 TSFM TMEM175 CHUK FYTTD1 CABLES2 ZFYVE16 COX14 HMG20A USP1 RAB11FIP3 ZNF688 GXYLT1 UBR1 CAND1 TMEM204 ITGB1 RECK GTPBP10 GIMAP7 FGL2 SUCLA2 SLC25A32 IRX3 TCN1 CNOT2 PSMG3 PSMD1 DBT ATP5MF LCAT CCNG1 EBAG9 LTA4H RAB22A SAR1B ORC3 HSF2 PEX11G SNX2 ARID2 RRAGD PTEN PRC1 SAMD9 PARP9 FANCI MIIP ATRX DNAAF10 TMEM87A MCM10 ABCD3 ZFYVE19 ERO1B CLSPN NUDCD1 NDUFA7 THOP1 USP7 TOMM22 RNF144B SIL1 RAB18 WNT6 ARMC6 TXN2 GDI1 TES APPL1 RIGI GPR137 TM9SF3 POMC WLS ZNF277 EPB41 NRAS CPOX MOSPD2 CDHR4 SLC1A5 MSANTD4 CLCA2 WRNIP1 UBA6 PPAT GLYCTK ERLEC1 CSNK1A1 FNBP1 ATP6V1A NOB1 PPHLN1 TRIP12 WDR55 RBM27 SIRT5 SCAPER ANXA4 MRC1 GNAI1 KPNA1 MON2 TENT2 DOCK9 MARF1 KRTCAP3 TMPRSS11A TMTC3 UBE2J1 RGS1 PICALM DDX6 MAN2A1 DOCK2 WDR35 FYB1 DIPK1C HSD17B4 RNF220 DDIAS NSMF FLYWCH2 PLCH1 EIF2S1 ZNF24 SAMHD1 ATP2C1 ELOVL7 DCAF13 PICK1 PRRG2 SCIN SH2B1 PRR5L GLUD1 GOLT1B MRE11 AGRN PRICKLE3 CXCL9 USP14 SOX6 BUB1B CLEC7A SORBS3 DPY19L4 WASHC5 JADE3 EXOSC7 UQCC2 MED14 TUBE1 HPS5 DYRK1B SEC24A MRPL34 DPYSL2 DUSP23 STAG1 MGAT4A CX3CR1 CRLF3 CERS4 CDK1 PHYHD1 SYT11 JAG2 SERPINB5 DPAGT1 CTR9 UBE2Q2 SNAPC1 EVI2B EMG1 PIK3C3 HOOK2 BAZ1B ATXN7L2 LRWD1 CYYR1 TINAGL1 G3BP1 SGF29 ALPK3 HIGD1A USP9X SPDL1 TTLL5 ESCO2 NCBP1 CYB5R4 THYN1 PPP3R1 DNAJC3 GMFB WDR47 ADRA2B LTN1 PAK1 PRPF40B ELOVL6 TRAPPC4 ASPH STRN4 KLHL11 IPO8 CDHR2 ST8SIA4 FUBP1 ANTXR2 VMAC PAFAH1B2 CDC42EP4 NOL10 HCLS1 NEK1 SLC25A42 PGM3 CFLAR RRM2 ZNF341 FAIM2 HNRNPR CBX5 BTBD2 DOCK11 CD274 FBN1 VPS35 MRC2 FAM131C FBXO28 HGFAC MMUT COPS2 MGP FIBP ABTB1 SOCS4 RASSF2 RBMX NOL12 THUMPD1 ZNF572 OXCT1 EXOC1 LMAN1 FNIP1 EIF2AK2 HSPD1 SRPK2 BROX DTL CDH23 TRPT1 AUP1 CD96 MBD6 COX8A LRPPRC SCP2 CD38 MSH6 TAGAP LAMP3 ARMC1 HIGD1B RAD54B MEN1 BZW1 CORO6 TSC2 HYKK AGO4 IPO7 FBXO3 SH3GLB2 CD55 GOLPH3L LIPA PKN2 TDRD7 IARS2 DENND6A ZWILCH RNFT1 ITGA1 CYP39A1 LRRK2 TCP11L2 MTCH1 COMT TRNT1 TNS2 RAB8B ARRDC3 MAPK6 HS3ST6 CDK5RAP3 MAPK3 F2RL2 TSR1 NMRAL1 GNB4 NAA10 RNF167 HSPA13 G3BP2 BUB1 TAF1C CRTC1 SPPL2A MDP1 UBE3A CDK5 FASTKD1 SLC9A8 POLR2B SMARCA2 CBX8 DOCK10 PPP1CB ETF1 FAM91A1 TRAPPC11 ALDH1A3 SRP72 KDM4C NCBP3 G6PC3 KCTD9 GPS2 PPP1R15B ABLIM1 TMA7 TINF2 TSNAX PPP1CC TUBA4A TMEM42 KPNB1 UBR3 ATP8A1 TMEM61 SPPL3 BANF1 AP4E1 DHX9 NDUFB7 DMAC2 TMEM82 ARFIP1 CD47 VIRMA TJAP1 SSNA1 EPRS1 KLC4 ATP2C2 SRBD1 RBM12 SLC12A4 TH TJP2 NNT MRPL55 TIPARP MKLN1 PTP4A2 CPNE8 ADGRG6 PIAS2 SLC52A2 ITPR2 FOXO1 RBL1 ALDH7A1 CSDC2 CYTIP POMT2 HNRNPH2 RPS6KA3 MAP2K2 EIF2S3 TCF12 PSME4 ACAP2 ERAL1 ZFP64 CD163 CEP120 NCOA4 RAB3GAP2 CHD8 NUP155 AFTPH TTC9C CALU STOML2 NPM1 SIKE1 TMCO4 ARB2A TAP1 PLEKHA2 PPFIBP1 CERT1 IER3IP1 UPRT TTC27 STT3B VRK3 HNMT PIP5K1C PPWD1 ADO TUBG2 SMPD2 DNAJC9 CBFB VCPIP1 ZDHHC12 SERINC1 POGLUT2 KXD1 PPA1 ZNF177 PLB1 PRKCI ZNF784 CYTH2 ATP2A2 RBM34 LHFPL2 COX6A1 HDAC2 YWHAZ MAGT1 TTK XPR1 DENND4A GREM1 SLC30A9 PARP14 PKIB SAMSN1 GMPS MILR1 CDC5L NHEJ1 ERP44 ZNF696 PSD PIGS BLOC1S5 TMX1 IGSF9 USF2 UBL5 BLVRB SLC5A8 TAB3 IFNGR1 ANKLE2 APEH SEPTIN11 LARS1 SCRN2 STAT1 GOLM1 TRIM34 SEC14L4 PRRC1 PLSCR2 LAGE3 GPT SLC25A11 RBM28 DIAPH3 WASHC1 CRYAB MLKL CDC50A CNOT1 CKAP5 ARL6IP4 MMS22L N4BP2 MTMR1 JAK1 CNDP2 DQX1 FEM1C TRA2B RNF2 RAPGEFL1 CDIPT ETFDH USP24 DSC2 CYB5A SERTM1 ABCA5 PRRG1 CCNQ DCTN4 PUS7 SYNCRIP ATP6V0B RIOK2 BBS9 PTOV1 ZBTB11 NAE1 RBPJ LAMTOR4 HDAC10 ATG2B MSMO1 ACAD11 NFS1 TLR3 RLIM PDE4B HAGH CLEC6A PNO1 KLHDC4 B3GNT2 SELENOM PSTPIP2 HOOK1 SDF4 CDC16 DCP1A IARS1 NTPCR GPBP1 CSNK1G3 CANX EDNRB GPR15 AURKC SEMA6C LCMT1 SPR FAM20B YJU2B GALT SSBP4 SCNM1 LUM GTF2H1 VAV3 APBB1IP MTREX NKAPD1 UBQLN2 NOXA1 AP3B1 SLC1A1 PRMT9 AP3M1 SNRNP70 EIF4G2 GTF3C3 WAPL NPAT SIRPB1 FKBP2 DDX20 KPNA3 ISOC2 MED17 TTC21A HAVCR2 TNPO1 SNX16 EXOC5 PDE4D SGO1 ADAM17 SLC26A9 VPS50 ABHD6 LRSAM1 RAB3GAP1 MRPL18 DDX3X EMC6 NAA38 SS18 ZFPL1 ATAD1 SLC38A1 DPCD PRKAR2A TMEM209 NFATC3 CERCAM SLC25A4 MRPL11 NUBPL TMEM25 HM13 KLHL7 CDC42BPG DENND4C ICOS VAMP7 CSE1L RPS28 LCP2 DENND10 GMEB2 RFTN2 BMP1 EXOC6B HNRNPU IMPACT PDZD8 GUK1 RAD18 LYN DERL3 SACK1B ZNF800 HOXC4 WDR83OS TMX3 WDSUB1 AIDA DLGAP5 ZBTB6 AK1 FMC1-LUC7L2 OVOL2 COPB1 ROMO1 SENP1 GAS2L3 ZBTB24 TOPBP1 EIF2S2 GABRP SINHCAF OLA1 HECW2 DELE1 PIK3CB OTUD6B NUP35 AP1G1 TM4SF18 ZFP30 SLC25A20 DTWD2 PDCD10 EXOC8 SEL1L PTPN13 TOP2A RCBTB2 ERAP2 PLEKHJ1 LARGE2 CARD10 MPHOSPH9 NTHL1 INTS13 PI3 SLC44A1 POLR3B SHCBP1 SHLD2 CDKN2AIP PDS5A AFF4 ARHGEF3 IKZF1 ATP5MC2 ATP13A2 DYNC1I2 DENND5A HACE1 TSPAN17 SESTD1 B2M BCO2 MIER1 TLR7 CDCA7 RAPGEF5 VPS41 RHOBTB1 DUSP11 OBI1 FPGS IQGAP1 NAA50 HSPA4L LYZ GLO1 TPM1 BTK APBA3 DNAJB2 USP25 RPL36 UBQLN1 AKT1S1 DOP1A PBK CASP3 SMAGP PDIK1L ATF6 GTF2I ZFAND2B CBR3 TBC1D1 ASB6 DHX40 TMEM253 SULT1B1 HMGCL SIRT1 NR1H2 ZNF148 SPARCL1 MMP28 ANAPC4 TOMM70 DNASE2 STIL CD86 SEC13 COPS7B GPR155 HMBS TPD52 TRIM37 KIF2A CIZ1 DNAJC8 ESPNL ADAM10 RALGPS2 CFAP410 CYBRD1 ASCC3 KNTC1 CDK19 UCKL1 NUP58 PIGK TMEM167B STK38L NT5C3A ZNF484 CCT6A PLA2R1 CRK SESN3 RIC1 MELK MCRIP2 EPS15 FAM241B ZBTB17 UQCR10 ATXN3 ARHGEF6 PCYOX1L NAGPA GHDC CCR1 PYGO1 PHKB IFNAR1 TRMT112 NADK2 IL1R1 GTF2H3 SLF2 UGGT1 GRAMD2B MGAT5 VPS9D1 C2CD2L FAR1 GPM6A GLCE LRRC1 TGFBR1 BMS1 PDGFD TOM1L1 LMO7 VPS33B GRK3 SEPSECS GNPTG PLEKHB1 DCP2 PTPRC GMCL1 ZNHIT6 CYFIP1 SELP OTULINL SH2D3A VPS8 MRPL1 ENAH PIK3CG ERCC6L2 LIN9 IL6ST C3AR1 FIG4 FAM177A1 YPEL3 ARCN1 PABIR2 LRP3 NCAPG MSH2 ASB16 SLC4A9 AP3B2 PET100 ATM ITGB3BP IPO5 BCLAF3 MYO9A PGAP2 SLC68A1 MCM6 GNAI3 ZFP3 COA3 RUSC1 FEM1B LY75 TSLIG3A FYN STXBP4 SEC24B PPP2R1B NEDD8 DDX21 BMP4 BRD7 YME1L1 SNX6 CYBB MAL2 TMEM168 ACADM RNF44 PCNX3 NCKAP1 APBB3 COPRS HERC3 NPNT TARDBP COPS9 RMND1 CENPU NIBAN1 RELN DNAJC10 EIF5 PLAA COX4I1 ISYNA1 ACADVL CTNNAL1 MET HTRA2 MPPE1 TCN2 ZNF705A GBE1 MPZL3 SEH1L NUB1 MAPRE1 PTPN11 ARHGEF19 SRGN TIMM44 BIVM CNOT7 HR TNFSF8 RUFY3 DTX3 SAR1A MEOX1 USP19 SRP9 IFT56 SMC1A SPTLC1 SCARB2 PPP1R3C ASB1 VCAM1 SUPT16H TMEM143 KCTD17 PLCL2 UTP20 NEIL1 UBA2 BCL2A1 CLASP2 PKP4 RBM18 RNF215 PIK3R4 ARL15 AP2S1 TXNDC9 UBLCP1 CMTR2 PYCARD UQCRH IFIH1 HEXIM2 TOR1AIP2 AOAH LSM14A

Column: Table_1.XLSX-P_1_DEG_HMUgvsLMUg-Symbol
Caption: genes were identified as differentially expressed in the rumen between HMUg and LMUg cows (**Supplementary material 1**)  p. 1: Significantly differentially expressed genes (DEG) between HMUg and LMUg cows. Log2fold changes refer to HMUg. p. 2: Gene set for enrichment analysis (p-values are below 0.01, and the corresponding q-values are below 0.6) between HMUg and LMUg cows. Log2fold changes refer to HMUg  Click here for additional data file
Genes (25): MX1 H2AC6 GSTA1 ZC3H12A GPRC5A USP18 CTSV CD74 IRF4 TSC22D3 FADS3 UBA7 NOD2 SLAMF1 TMEM176A MMP3 ODC1 CHI3L2 IRF8 TFPI2 SPIDR GALNT8 GPNMB IL2RA TNP2

Column: Table_1.XLSX-P_2__DE_Pathway_HMUgvsLMUg-Symbol
Genes (153): CFB C1QA TSPAN7 DAPK2 PHF21B NHERF4 FABP4 SERPINB7 CORO2B TSC22D3 SERPING1 WNT5A CTSV SPOCK2 LIMD2 FFAR4 STAT2 CTSH PDK3 SELENOP FAIM2 TMEM176B DERL3 DUOXA2 GSTA4 SPIDR CEBPD SYT5 AZGP1 SOAT1 GSTA1 GPR15LG C2 SCGB1C1 CAD SERPINB1 CD53 PABPC4 C1R ADGRV1 FERMT3 SFXN1 CNP NOD2 GPSM3 GALNT8 PPIC CD48 IRF9 SLAMF1 PRKAR1B LAPTM5 ADGRD1 LRIG1 IFT52 SERTAD4 CD4 RASAL3 FADS3 IL2RA LMAN2L PGLYRP2 CD27 TMEM176A H2AC6 AKR1A1 MX1 GPC3 NOP56 GLO1 IRF4 PLEK USP18 ISG15 GIMAP4 ENOSF1 EFNB2 MMP3 GZMK PIP ZC3H12A ACSS2 ORMDL3 ELMO1 FANCD2 IRF1 JCHAIN THBS1 IDO1 APOL3 KCTD14 TNP2 NKG7 C1QB CXCL12 XBP1 AKR1C4 RETSAT PTGS2 TRIM26 RASSF4 CHI3L2 DKC1 SELPLG NLRP1 ALDOC ACSS1 KYAT1 BMP2 CD74 PSMB8 GPRC5A TEAD2 C1S IL2RG HTR2A IRF7 PSTPIP1 EGR1 UBA7 GSTA2 IRF8 LY86 DNM1 JAK3 WAS ODC1 PLAUR PSME2 BOLA3 PRSS2 CD83 SLC15A4 DAZAP2 AIF1 TGM3 CXCL17 TAPBP CD3E VMA22 GPNMB DOK2 RBP4 THBS4 JAML NPC2 MRPL15 PER1 MICALL2 TFPI2 XXYLT1 TRAF3IP3 CAMK1
